Paper: PMC6928102
Gene lists read by software from the paper's tables and supplementary files (Rummagene). Names were converted to human gene symbols, whatever the organism studied; row order is not kept.

Column: Table_2.DOC-0-Table_S2_Differentially_expressed_proteins_in_the_hypothalamus_identified_by_iTRAQ_analysis_1
Caption: 1.20 or <0.83, 187 differential proteins ultimately exhibited significantly different expression between the groups (**Supplementary Table S2**)  Click here for additional data file
Genes (182): PSME2 ZNF474 TOMM34 SPRED1 COLGALT1 TBC1D22B NDUFB6 SMYD5 ATP5F1E PPP1R14C SNRK MCAM AHCTF1 JPT1 MRPL47 GRIN2B PCM1 HNRNPH3 HSBP1 MAST1 GARNL3 RAB24 TGM2 PCP4 VMA21 CPEB3 MCCC1 GBX2 DENND11 DIP2B LAMP2 CFB SGCE UNC45A AGT CLVS1 GRIN2A EEF1AKMT1 GRB10 KNG1 CNNM2 EIF3L POLR2H NIPA1 TRIM65 ATG13 PTGDS DYNC2I2 ELFN1 KIF3A CASD1 KYAT1 SCN3A PGAM2 PIP5K1A REEP1 ORM1 S100A9 CDH11 C3 MESD SFSWAP GFOD2 PURG SGCG NRGN RAB23 SLC6A7 NID2 C1QB TRAPPC5 APOD BSCL2 HACL2 CDC42EP4 PRKX LPP SAA4 UNC5D COL4A5 CHMP4B ACP1 SAA2 AZI2 SCN4B PCSK1N ASPNAT SHISA7 PRAF2 ROBO1 RTN4 EDC3 CDC42EP1 FMR1 RAP1GAP GSTM3 TCAF1 PSMG2 SYT5 ELMO1 ICA1 HS1BP3 CRH SLIRP SAA1 GAB1 AARS2 NECTIN2 COMMD10 PPIP5K1 UQCR10 BORCS6 MATK HP IGF2BP2 PTPN4 SERPINF1 RAB11FIP1 IRGM DLGAP2 EIF3K SEC61B GNG13 LSM3 ELAVL4 SYT13 LPL CAV1 NUDT14 EFNB1 ZC3H14 CYP39A1 ABL2 STX5 CA1 GOLPH3 CLDN10 CHAT MAGED1 FOLH1 EPHB2 APOA2 GGT1 BANF1 GCSH GNPDA1 GRIA4 LAMTOR2 AMBP MPC1 DHRS7 FBLN5 SLC7A2 ELFN2 GPRASP2 SH2B1 SLC39A7 NDN ENTPD1 RHBDD3 ARPC1B PTPRO CACNB1 BAD CMTM4 HMGN2 USP13 ARHGEF17 COL2A1 NDUFB2 RBM15B CP DHX36 CYCS SLC4A1 VASP LDB1 HPX PRKDC SYTL4 LEMD3 PGAM5
